Paper: PMC12528718
Gene lists read by software from the paper's tables and supplementary files (Rummagene). Names were converted to human gene symbols, whatever the organism studied; row order is not kept.

Column: 41467_2025_64169_MOESM6_ESM.xlsx-Fig_1H-TF
Genes (20): FOXP2, IRF1, RFX5, TCF7L2, ATF2, VDR, FOXA2, ZKSCAN1, CREB1, BHLHE40, HDAC2, RCOR1, NFYB, FOSL2, ATF3, IRF8, ZBTB7A, FOXA1, RUNX1, SOX2

Column: 41467_2025_64169_MOESM6_ESM.xlsx-Suppl_Fig_2-Unnamed_2
Genes (8): SEC24B, SEC24A, SEC24D, SEC31A, SEC13, SEC23B, SEC22B, SAR1B
